Paper: PMC7334664
Gene lists read by software from the paper's tables and supplementary files (Rummagene). Names were converted to human gene symbols, whatever the organism studied; row order is not kept.

Column: main.nxml--Unnamed_0
Caption: adapter molecules (e.g. MYD88), and transcription factors (e.g. IRF1, REL, RELA, NFKB1, NFKB2, NFKBIA) (**Table 3**)  COB-187 significantly inhibits the LPS-induced expression of a variety of TLR-related transcripts in THP-1 macrophages.The effect of LPS and concurrent treatment with COB-187 on the mRNA expression levels of a variety of TLR-related genes in THP-1 macrophages were evaluated using Human Toll-Like Receptor Signaling Pathway RT2 Profiler™ PCR Array in three independent experiments. Web-based SABioscience software was used to analyze the data and determine P-values. LPS treatment was for 4 h and COB-187 or 0.1% DMSO (carrier control) was added 1 h prior to treatment with LPS and was maintained throughout the LPS treatment. Results of LPS stimulation in combination with 0.1% DMSO were compared with results of the 0.1% DMSO control and the corresponding fold changes and P-values for the TLR-related genes are presented in the second and third columns. Molecules with fold change ≥1.0 and P-value < 0.05 are considered to be significantly induced by LPS and are presented in this table. Results of the LPS stimulation concurrent with 25 μM COB-187 were compared to: (i) the results of LPS stimulation in combination with 0.1% DMSO (fourth and fifth columns), and (ii) the 0.1% DMSO control (sixth and seventh columns). Bold text demarcates genes that were induced by LPS and significantly reduced by COB-187, i.e. fold change ≤1.0 and P-value ≤ 0.05 in the fourth and fifth columns. *Addition of 25 μM of COB-187 to the LPS treatment resulted in an expression level statistically identical to treatment with DMSO aloneRelative to DMSOGene symbolCASP8CD80CD86CHUKCLEC4EEIF2AK2ELK1HSPA1AHSPD1IKBKBIRAK2IRF1JUNLTALY86MAP2K3MAP2K4MAP4K4MAPK8MAPK8IP3MYD88NFKB1NFKB2NFKBIANR2C2PELI1PPARAPRKRAPTGS2RELRELARIPK2TBK1TICAM1TICAM2TLR2TLR3TLR8TLR9TNFRSF1ATRAF6UBE2N
Genes (42): TLR3, TLR9, JUN, REL, NFKB1, NFKBIA, PELI1, MAPK8IP3, LY86, TNFRSF1A, PRKRA, IRAK2, TLR2, EIF2AK2, NFKB2, MAP4K4, TICAM1, TRAF6, HSPD1, RIPK2, MYD88, TLR8, PPARA, CHUK, CD80, MAP2K3, UBE2N, IRF1, TBK1, NR2C2, CLEC4E, MAP2K4, IKBKB, PTGS2, ELK1, HSPA1A, LTA, RELA, CD86, TICAM2, MAPK8, CASP8

Column: mmc3.docx-0-Unnamed_2
Caption: Multimedia component 3
Genes (9): SIGIRR, NFKBIL1, ECSIT, FOS, LY96, TLR10, HRAS, TOLLIP, IRAK1
